Gene lists read by software from the paper's tables and supplementary files (Rummagene). Names were converted to human gene symbols, whatever the organism studied; row order is not kept.

Genes (1261): MCM3, IRAK4, LUC7L3, SLC25A3, RPS4X, ESYT1, FTO, OXSR1, ZGPAT, TUBA1C, U2AF2, TUBGCP3, SART3, STK38L, UBA2, ARHGDIA, MSH6, SHMT2, PSMA7, PABPC1, EIF4A1, IMPDH2, FRMPD3, UBTF, MIA3, SEPTIN9, TLN1, RTN3, RPS25, EIF2S2, TLK2, AP1B1, IDE, WASHC5, HNRNPU, ARID3A, RPL18, ST13, DDX39B, ACO2, LIMK2, CAPZA1, RPF2, FARSA, NACA, CLUH, SMCHD1, SEPTIN2, TNIK, BCAT1, TEC, NCBP1, EIF5, RACK1, SERPINB1, AIMP2, DARS1, HMGB1, PRKCG, LATS1, RPS11, COPZ1, PUM2, VPS35, LDHA, YWHAZ, PPP5C, ARCN1, FTSJ3, NCAPD2, PPP2R1A, PIK3CD, GET4, HNRNPL, ELP1, EIF4G1, ELP3, ERP29, SRP72, P4HB, RPL7, BTK, EIF3K, AURKA, MASTL, ERO1A, PSMB7, ELMO2, TMEM33, MCTS1, OGDH, GART, DNAAF5, HNRNPDL, AHSA1, SGK3, HSPA5, PSMB5, SEC13, ABHD6, RPL23, SLC2A1, CYRIB, CAPZB, PPP1CA, PLIN3, DHX30, IDH3B, HEATR1, UGGT1, ACTB, PRDX3, RPS15, HPRT1, XPNPEP1, TTC12, HADHA, PSMG2, COPG2, DCPS, VCP, ERAP1, MTREX, LONP1, SRP54, GSK3B, RPL10A, RPS6KA1, EHD1, EIF3CL, LYPLA1, NRDC, ATP2A3, LACTB2, RNPEP, EIF2B5, MAP2K3, STT3A, SMARCA4, MAPK9, PSMD2, RPL37A, CLTC, EEF1D, RPS9, RPL5, XRN2, GLS, FEN1, SMARCE1, UBR4, MYH10, MCM6, DNAJC8, PFKL, IPO9, U2AF1, PFN1, PSMB6, FLNC, DPP3, BMP2K, TIMM50, PSMD8, NTRK1, INTS3, GLO1, PRPS2, MCCC2, ZW10, CYP51A1, LUC7L2, DHX9, NIFK, MRPS30, HNRNPH3, MARK2, RPS8, PUF60, STAT1, PSMD14, SNRPE, BCR, PGM3, MAPK12, MAP4, PRDX1, TEX10, NPM1, CDK1, PEBP1, CDK5RAP1, COPS2, ATP5IF1, SMS, PSMD7, CNOT1, USP8, SDR39U1, DHX29, CAMKK2, EIF2AK4, NUP160, RPL23A, PSMC5, PSMD11, FASTKD4, KRT9, PSMC3, FUS, XRCC5, PDIA3, FNTA, CDC37, CCNK, BRSK2, SRM, PA2G4, UBE2N, GSTCD, CSNK1A1L, MAP4K3, YWHAG, GLOD4, SSBP1, IPO5, RPL11, TUBB, PTGES3, DDX27, HADHB, METTL3, PSAT1, USP5, MATR3, EEF1G, RHOXF2B, DNM1L, DDX6, ORC4, MRPL46, ARL6IP5, DCAKD, KYAT3, ABCF2, ASCC3, SARS1, PARP1, PNP, WDR1, APEX1, ACADM, AKT2, PSMA4, RBM26, USP7, MAP2K5, COPS6, EPHX2, ATP6V1C1, AKR1A1, PPID, RPL10, PRPF6, PXMP2, RPS15A, LYN, PFKP, ANXA7, ASH2L, SF3A1, TXNDC5, CDC45, ABCC1, HDGF, TOR1A, BANF1, PLOD1, HSPA4L, SEC61A1, CYCS, MOB1B, PFKM, POLR3A, ALDH18A1, ITPK1, STK26, SET, PDE12, DDX21, DAZAP1, LYAR, MAST3, ATP2A2, PGM2, U2SURP, SERBP1, NMT1, TMEM167A, VPS29, TPP2, CKB, RAB1A, FLNB, NOM1, PSMB1, EBNA1BP2, MRPS27, RPS13, CSE1L, HSDL2, USP9Y, APRT, NUP107, PPIP5K2, STK35, UNC45A, RAB1B, RPS27A, KRT1, HSPA1B, LIG1, RPS26, GLUD1, GSTO1, ACTR3, RAB7A, GLRX3, MARK3, QPRT, SLC1A5, PSMA5, TRMT1L, SMC2, COL3A1, DDX1, CPNE3, HSD17B11, CTSD, UPF1, IWS1, MAGEC1, YES1, FES, ACTR2, PRKCSH, RAD23B, USP14, PPP6C, UPF2, CDK6, PAICS, CDC5L, CMPK1, GCAT, EEF1E1, ARPC4, KHDRBS1, VPS33A, PHGDH, GSS, CLIC4, GOT1, NKX1-1, SPR, PHKA1, CFL1, DYNC1H1, LAP3, KDELR1, PRMT3, OTUB2, PDIA4, PCBP2, STK4, PDCD6IP, HNRNPK, PLRG1, KARS1, ARID1B, MAP2K4, HSPA9, HIBCH, YWHAE, CDK5, EFL1, HUWE1, GTF2I, MAPK8, CAP1, SRRT, RPL32, GANAB, DNAJA1, BLVRB, KIF2A, NT5DC2, SURF4, EIF4B, DDX42, PLD3, PIK3C3, LETM1, RPL36A, CCT4, EIF1, LDHB, DNAJA2, CMSS1, DCPH1, EPHX1, CAMK2G, RPL27A, PRKAA1, NAE1, P4HA1, TTC27, G3BP1, RAP1B, STT3B, RANGAP1, HNRNPAB, CHD4, HSPA4, EP300, RPL15, CUL4A, PSMB3, DDX18, RPS7, RPL36, MAT2A, OLA1, MPST, EIF3H, VIM, ASNS, FAF1, SLC2A3, DAP3, MCM5, NOP9, VARS1, PTPA, RPL34, DNAJC7, QARS1, MCM4, EIF3E, RPL13A, MCM2, CANX, KPNB1, TOP2A, CTPS1, CLK3, SERPINH1, ARPC2, TCP1, HNRNPA3, RRP12, PSMD5, ARL1, CUL3, GAK, RIPK1, ETF1, NARS1, CYFIP1, EIF3L, CHEK2, NAA25, KTN1, RBM34, EIF4G2, RPL29, SUN1, BZW1, PTGR2, UBE4B, UNC13D, AXL, DARS2, PREP, PRAME, GCDH, MAP4K1, RPL21, TTI1, DDX39A, WDR12, HNRNPF, CPT2, SF3B1, SUCLA2, ACTN1, SLC7A1, HYOU1, DHX36, NANS, RTN4, TBK1, CALR, BCAT2, GOLPH3, RO60, ATAD3B, PGAM1, TUBB4A, EIF2B1, ACAT1, CAMKK1, DAD1, PTBP3, NOP58, NUCLEOLIN, ATP6V1H, PTCD3, DDX5, RPL35A, CARM1, CSNK2A2, OSTC, AP3B1, PDLIM1, EPB41L2, XRCC6, HMBS, EARS2, UAP1, ANAPC5, TM9SF2, STAM, TFRC, SRP68, EIF2S3, RRP1B, FLOT2, GFUS, DKC1, UBA3, BLMH, ZSWIM9, BCAP31, ATG3, PRDX5, ANAPC1, PAFAH1B2, MRPS5, MAGOH, AP2A1, TTLL12, PRKACA, ADSS2, DCTN1, DYNC1LI1, RPS27, GPS1, ILF3, STAG2, VWA3B, HNRNPA1L2, EIF3G, SRC, LARP1, XPO7, PCBP1, QNG1, MYBBP1A, FSBP, VPS18, NLRP2, NBAS, FKBP3, HARS1, STK38, PAIP1, EIF2B2, CCDC57, MTA2, NONO, FYN, HSP90AB1, CORO1C, FARSB, ARF4, PSMB4, RPS6KA5, PSME1, DHX15, SMC3, RANBP2, PPP2R2D, ACTA1, RPS14, PTPN12, SND1, CSTB, ACTN4, VBP1, PSMD3, IPO7, CPSF7, MACF1, TNPO3, STK39, RABGGTB, NASP, BMPR1B, TSR1, TMSB4X, THOP1, HSPE1, UMPS, RIPK2, PPP1R7, TRIM28, FASN, HSPH1, TUBAL3, NEK1, NUP205, PRKAR2B, IRAK1, PTBP1, CDK4, SOD2, YARS1, TUBB4B, TXN, SMC1A, YWHAQ, NUP155, PSMD13, FER, PGD, EIF3J, MAPRE1, ZWILCH, COPB2, RPL24, HAT1, FDPS, TAGLN2, MAST4, API5, PRRC1, RPL9, SAE1, CDK2, UBE2L3, EFTUD2, DOCK2, FASTKD5, PRKAG1, NSDHL, MYH9, PANK4, TLK1, MSN, SNRPD1, SEC24C, HSP90B1, MBD3, HIPK2, CRKL, ZGRF1, AP2B1, MINK1, RARS1, LSS, GSPT1, RPS6KA3, NUP62, ACVR1, PRKCQ, CDC42BPA, PMPCB, RRM2, DSTYK, TARDBP, FABP5, ABCF1, RPL6, PCMT1, PFAS, PSMC4, SMC4, RECQL, PRKAB1, NUP188, LMF2, PSMG1, GTPBP1, RPS5, HBZ, GALM, ADSL, BCS1L, EIF3D, CES3, CYBA, HADH, GAPDH, PSMA6, GALC, PFDN5, PCK2, MARS1, PSMD6, NAT10, EEF1B2, ACOX1, RRM1, RPS23, PSMC6, MCM7, SUPT5H, H1-4, RSL1D1, RPL13, ACSL3, KPNA3, PRORP, BPNT1, MAPK1, TBCA, HNRNPA2B1, PRMT5, RPL12, PPA2, PSMD12, CALM3, RAC3, MYH14, IQGAP2, AURKB, COASY, WARS1, IQGAP1, CUL1, ORC3, TPI1, FASTKD2, STAT5B, PRKDC, GRK2, FKBP5, TARS1, OTUB1, HK2, LTA4H, RPN2, ACO1, PUS7, NELFB, H2AC20, ACTR10, ARF3, SLC27A2, AASDHPPT, PYCARD, MLH1, ATL2, PRMT1, RPS20, AKR1C1, GCN1, AK2, ALG5, ARL8B, GSTM3, RPL3, CDK13, IDH2, NOP56, LNPEP, STXBP2, RIDA, RPL18A, OAT, NSUN2, ME2, RAB5C, C1QBP, PPAT, HDLBP, PSME4, COPE, MMS19, SNRPD3, ELAC2, ASH1L, NME2, TUFM, GTF3C5, RPL28, TMX4, PKMYT1, VCL, GEMIN5, SCCPDH, EXOSC7, MTOR, KPNA4, BLVRA, SPTBN1, CTNNBL1, DNMT1, NOP16, MDH2, DHCR7, NAXE, TRIP13, YARS2, XPO1, CCT3, HSPA8, RPL27, TSN, DYNLL1, TRAP1, HDAC2, NAA15, PPP2R5D, RUVBL1, FAH, LYPLA2, APEH, FSCN1, TRMT10C, RPL36AL, MRPS9, MTPN, CA8, SEC63, SLK, STAT3, DDX17, CMBL, GLMN, PSMA3, ERP44, XPO4, FANCI, STK25, CDK11B, PSMC2, RPLP1, CSNK2B, XPO5, CACYBP, PSMA2, GSTP1, ANXA6, SLC16A1, MTHFD1, FAU, EIF2S1, COPG1, SLC3A2, SLC7A5, SF3A2, HNRNPH2, HNRNPH1, MAP2K1, LCP1, ABL1, UBA1, DDB1, ATP5MF, GRWD1, PSMD1, RPSA, KDM3B, CCT7, RPL30, ATP5MC1, RPL8, STAT5A, ZC3H4, GARS1, ATXN2L, CDK16, ABCE1, TKT, WDR18, MAP4K5, IARS2, GSR, HSPD1, MAP2K2, AP2M1, RPS18, CCT5, STK36, ATP5F1B, LMAN2, RPS2, MSH2, TMED10, CCT8, CLIC1, AHCY, SEC23B, DRG1, SKP2, ATP5PB, DNM2, SORD, SRPK1, NAP1L4, HSD17B12, NPLOC4, MAP3K2, PNPLA6, PKM, TYRO3, DYRK1A, HNRNPD, MAPK3, FANCD2, PIGU, GEMIN4, TECR, ALDOA, HNRNPR, EXOC2, PICALM, RPL35, STK3, ACLY, SCFD1, EZR, TALDO1, SNRNP200, PABPC4, SNED1, TELO2, MAP4K2, EXOSC9, RPLP0, SRSF6, TARS2, USP48, ANP32E, SF3B3, IPO11, LARS2, GMPS, CLCC1, GNL3, PGK1, CAD, RPS12, POLR2B, MIF, MAPK14, PTK2B, ATXN10, RPRD1A, SEC24B, CPOX, CLASP1, OPA1, PIP4K2A, CSNK2A1, COPB1, ANXA2, DPYSL2, WDR19, RPS24, MERTK, SYNCRIP, TCERG1, PRDX2, TUBA1B, RIC8A, PARK7, ARPC1B, SSB, MDH1, ACADVL, SYPL1, ADA, HNRNPM, AP3D1, THOC2, PLAA, PRPF8, ABCB7, RAP1GDS1, EIF3A, CAB39, ECI2, PPME1, MTDH, NLN, ISOC2, PLS1, DHX16, VAPA, STK24, LRPPRC, RPL19, ACAT2, EIF5A, RPL7A, DDX3X, PRKCB, ETFA, ISYNA1, NCAPG, TRNT1, SNRPG, AGPS, COMT, COPS5, ANXA5, CAPRIN1, NME1, TIMM44, CUL2, EEF2, RUVBL2, QRICH1, COL1A1, KRT8, NOC4L, PPP2R1B, PSMC1, HACD3, ATP6V1A, NCAPG2, LBR, LARS1, UCHL5, LIMK1, DIS3, H3-4, RPS3, EIF3I, OSBP, BZW2, SUGT1, CPSF1, NAMPT, ILF2, MAP3K7, PDS5A, HSD17B10, YWHAB, PSMB2, PPIB, SRSF11, KPNA2, SEPTIN7, EIF2AK2, CDC23, RPS19, NEK3, ULK3, NUP133, UBAP2L, HM13, GP1BB, CDK11A, HBG2, STIP1, BRIX1, TTK, MAP4K4, CAPN1, RANBP1, HDAC1, G6PD, EIF3M, AP1G1, KHSRP, PSME3, LRRC59, PCNA, RBM39, NPEPPS, RPS3A, NEK9, CSK, RPS17, TMX1, PPA1, FKBP4, YWHAH, IDH1, PPM1G, PRDX6, EIF2D, DCAF1, XPOT, PDHB, CDK9, NUDC, RDX, CSTF3, RPL31, ZMPSTE24, COPA, CCT2, EIF4E, TPM4, CCT6A, TPT1, SFPQ, H4C1, HNRNPC, CAPN2, IDI1, STMN1, CD81, DIAPH1, IGF2BP1, PDIA6, SMARCC2, PSME2, GTPBP4, RPL14, MOGS, RPLP2, CAND1, PNPT1, OGFOD1, G3BP2, RIF1, MAP1B, ANP32B, PPAN, RPL22, DTHD1, NEK2, NUCKS1, ANAPC7, MAP3K4, EIF5B, CCNB1, UBE2I, RPL37, POLD1, DLD, DNM3, DDX46, GSK3A, ABCC4, NAA50, STK11, ATP5F1A, HMGB2, PITPNC1, RPS10, RPL4, CKAP5, RAD50, TNPO1, GFPT1, NAP1L1, PRPF19, NUP214, PPP2CA, RPP30, DLAT, H2BC21, TUBGCP2, ESD, ENO1, RAB2A, MYL9, EEF1A1, ATIC, PAK2, AKT1, FUBP1, EWSR1, TGFBR1, NOL9, UBA6, SF3B2, STRAP, ATP1A1, PAK1, RAB10, RAN, MYO6, FLII, DDOST, LDB1, USP39, FECH, RPS6, ADH5, GNAS, SEC23A, RPL17, HIPK1, DRG2, TRIM25, CDK12, SLC25A6, XPO6, CCAR2, ECPAS, IRS1, MRPL12, PSMA1, PIP4K2C, CDK7, ROCK2, ARPC3, GOT2, NUP93, PPIA, ARHGEF1, RPS16, BMS1, RPL26, RPN1, YBX1, EIF3B, ALDH1B1, EPB41, IGF2BP3, AIFM1, VPS26A, EPRS1, ALDOC, SEC23IP, SYMPK, ANP32A, GRPEL1, EXOC4, SERPINB6, PTK2, RBBP4, BROX, ATP13A4, IPO4, AARS1, DYNLL2, DCUN1D1, WASHC4, FDFT1, RIMOC1, IARS1, ADK, CDC42, RCC2, GPI, HSP90AA1, GDI2, USP24, PPP6R3, CARS1, SEC31A, USP15
Column: NIHMS1857200-supplement-Data_file_S6_XO44_kinase_profiling.xlsx-10_nM_compound_treatment-Unnamed_1
Caption: (62), pretreatment with DasatiLink-1 resulted in observable intracellular occupancy of only ABL1 (Fig. 3F, **data file S6**)

Genes (782): COPB1, UNC45A, ACSL3, RPS16, STT3B, PRKAB1, ATP5F1A, XPOT, POLR2B, ULK3, PFKP, FER, GNL3, CCNB1, MAT2A, IPO9, MTDH, PFKL, DARS1, CFL1, EPRS1, HSPA1B, PARK7, HSP90B1, MOGS, PSME2, ASCC3, RPL13A, RPL30, RPL14, USP5, LUC7L2, CRKL, KARS1, TLK2, MCM4, YES1, HADHB, TSR1, STAT1, ESYT1, RPS5, ARL8A, HNRNPF, TALDO1, RPS17, ADSL, MTA2, EIF5B, SSB, KHSRP, DDX5, SND1, DCPH1, AKT1, EZR, NEK3, DIAPH1, RPS7, TMCO1, RIPK1, ATP5F1B, WASHC4, GSPT1, EIF3D, AHCY, FSCN1, RFC5, MAPK12, USP7, RPS15, PSMC3, RPSA, PSMD7, KRT14, RPS2, CDK12, ALDH18A1, HNRNPU, HNRNPDL, PSMD14, BCAP31, YWHAZ, PRDX3, LIMK1, COPG1, MARK2, DNAJA1, ATP2A2, PTCD3, PRPF8, CARS1, AK2, DNMT1, SEC13, ECI1, PA2G4, RPS3, RPL11, RAB1A, MYH10, GAPDH, TGFBR1, HADHA, AAAS, DAP3, SERPINH1, AKR1C2, ARPC4, PGAM1, RPL15, CSNK2A2, NPM1, EWSR1, UCHL5, MCM6, PCNA, LDAH, DDX21, UBE2E2, FKBP5, SEC61A1, CDC45, PPIB, MAP2K3, HNRNPM, MAP4K4, PSAT1, ARPC3, TPM4, PRKAA1, AP3D1, NAA15, PSMC1, EIF2S2, H2BC21, RPL21, QARS1, CSNK1G2, CNBP, EPB41, CDK4, ANP32B, STT3A, PPME1, RPS23, RACK1, HSPD1, H1-2, TNIK, PFAS, RPL3, EIF3J, HK2, GARS1, HBG2, RUVBL1, RPS25, MSH2, RPL35A, PCMT1, TAGLN2, DYRK1A, HNRNPH1, H3-3A, RBM39, TUBA1B, NAP1L1, PLAA, STK26, OSBP, GSS, SAE1, FABP5, MAPK9, NASP, PDCD6IP, EIF2B2, RPL36, IRAK4, NAT10, NCAPD2, MCM5, CSE1L, RANBP1, PAK2, TIMM44, MSN, RPL23A, ATP5IF1, HYOU1, TMSB4X, NEK2, XRCC5, FASTKD4, ENO1, MAST2, ARHGEF2, MAP3K4, NPEPPS, PRKAG1, ADH5, AURKB, VPS35, EIF3A, MCM7, RPL36A, LCP1, FDPS, PSMC4, RPS27A, YARS1, HAT1, XRCC6, MDH2, PKM, PSMB4, NMT1, PIK3C3, STK3, NRDC, SART3, GP1BB, PDS5A, HNRNPK, NSDHL, CUL1, PSMD6, RPS10, PRMT1, SUGT1, MATR3, MAP4K3, CCT5, SCFD1, PAK1, IGF2BP3, C1QBP, ABHD6, SLC25A6, SYMPK, APEX1, DHX9, ABCC4, OSBPL9, ATG3, HBZ, NME2, HNRNPL, FKBP4, IDH1, PAICS, HSD17B12, CDK5, AARS1, PICALM, ATP1A1, PABPC1, RPS6KA1, OXSR1, IARS1, RSL1D1, PSMD1, CDK11A, YWHAE, FASN, CCT7, RPL5, FEN1, RUVBL2, DLAT, TIMM50, STK4, RIMOC1, SGK3, OSTC, PNPLA6, RO60, DDX46, RPS6KA4, MAP3K7, RPL4, TUBB, NAP1L4, HM13, ABCE1, PSMB1, ACOX1, RPS18, UBA1, RPL31, TFRC, UBA6, FKBP3, MTPN, CTPS1, CES3, HSPA9, EEF1D, DDX39B, RPN1, RPL26, TEC, LYN, PSMD3, KHDRBS1, PSMB3, AKT2, EIF4G2, SF3B1, XPO4, MAP2K5, CKB, AHSA1, MAP4K1, AP1M1, IDI1, PSME3, SLC2A1, CALR, SEC24C, FAH, MSH6, TBC1D4, SNED1, EIF2AK2, EIF2B1, GART, PTBP1, ESD, PPAT, TLN1, MCM2, GLS, UBE2M, CCT8, HSPA4, ACLY, RPL18, RPL9, SMC2, CYCS, MASTL, RPL23, ECPAS, PSMA7, ALDOC, PSMA4, CNOT1, CCT3, DYNC1H1, HSPE1, SERPINB6, PSMA1, RPS14, PPIA, ETFA, RPL17, LYAR, HSPA8, MAP4K5, ELAC2, STK25, PRMT5, MARS1, IPO5, KIF2A, CMBL, CCNK, ERP29, MAP4, EIF3L, TRIM28, EFTUD2, SF3B2, P4HB, ANXA5, LONP1, BRIX1, LARS1, STK39, ZMPSTE24, RPS26, RPL27A, HNRNPAB, NEK1, SRSF11, DLD, CHD4, UBA2, ACTB, DDB1, XPO1, CACYBP, CAPN14, CDC42, RPS27, PSMA5, MYH9, RPS11, RPL28, NLRP2, ABL1, RPS3A, EIF4A1, LRRC59, CDK13, TRAP1, IQGAP2, TARS1, YWHAQ, PRDX2, ARF4, CCT2, TCP1, FLNB, PSMB7, CCT4, DDX1, STK38L, NFX1, CDK2, RPS19, XPO5, MYL9, HSP90AA1, LATS1, CDC37, ACAD9, CAMKK2, PARP1, ASNS, SF3A1, LARP1, TLK1, RPL8, CHEK2, AP3B1, UBE2I, ACTN4, STK24, NSUN2, CORO1C, XPNPEP1, ACTR2, UBE2N, OPA1, IPO11, CCDC154, TPP2, BCR, ATIC, RPL7, PEBP1, GLRX3, OTUB1, SRM, PSMB2, KPNB1, SRSF6, BZW2, IDH2, HNRNPD, PPA1, GCDH, NME1, BRSK2, RPS24, SEC23IP, LARS2, MDH1, RAB7A, TCERG1, MAPK8, MAPK14, HMGB1, CDK6, SHMT2, COMT, SLC3A2, USP15, GSTO1, SRC, PKMYT1, ACO2, GLMN, EIF3B, PNP, GANAB, NUCLEOLIN, CSK, PSMB5, PDIA6, SDR39U1, SERPINB1, ROCK2, ARHGDIA, LDHB, LRPPRC, PSMD8, PRKACA, PFKM, SMC4, MAP4K2, RPS8, FANCI, PGD, TNPO3, TTK, GPI, STK35, LIMK2, HMGB2, AP1G1, TUBB4B, RPS20, RPL29, UMPS, SOD2, SNRPD3, RPL10, AKR1A1, CAD, GTF2I, SLC22A6, NIFK, GMPS, PPM1G, PSMA3, NAMPT, DSTYK, FRMPD3, EIF4G1, RARS1, EIF2S3, FLNC, APRT, ATXN10, CDK1, DCPS, PPP2CB, CCAR2, PTMA, HSD17B10, HNRNPR, RPL19, PRPS2, BANF1, RPLP0, ST13, IGF2BP1, UPF2, EIF2AK4, NTRK1, NCBP1, MYBBP1A, MTREX, SEC31A, RPL32, SARS1, PRDX6, TBK1, TPI1, DKC1, RPS6, PGK1, GCN1, SMARCA4, TKT, ISOC2, STMN1, PTGES3, RPL37, RTN4, SORD, YWHAG, PPID, RBBP4, GDI2, IRAK1, DHX15, TUBA1C, TMEM33, RNPEP, IPO7, SLC16A1, MTHFD1, H2AC20, ABCF2, NUP160, HNRNPA2B1, EIF2A, HNRNPA1L2, LYPLA1, RAN, FARSA, MCM3, PDIA4, RPL7A, UBE2L3, BZW1, MAPK3, GFPT1, SNRNP200, PREP, CDK7, CAP1, RRM1, HSP90AB1, SKP2, GRIN1, NUDC, UROD, H1-4, KRT1, EIF5A, STAT5A, DAZAP1, RPS4X, RPL10A, DDX18, VCP, EEF1E1, PSMD12, ACAT1, ILF3, PTPA, NEK9, MIF, CLIC1, SRPK1, RPL12, ARF3, LDHA, SLK, SMPD4, SERBP1, CLUH, BSG, PUF60, ANXA7, PLD3, IMPDH2, HSPH1, ILF2, VARS1, TTLL12, MTHFD2, CSNK2A1, COPA, IPO4, PSMD11, SRP72, DTHD1, SURF4, DHX30, ACADM, EEF1B2, PRAME, EEF1G, AURKA, WARS1, SNRPG, SMARCE1, GLOD4, PSMD5, PPP1CA, EEF2, CAND1, PPP2R1A, GSK3A, G3BP2, SPR, FDFT1, DDX6, MAPK1, RPN2, RPS9, MAP2K1, PTK2, ADSS2, GOT2, DHX16, EIF2S1, CLTC, RPS13, SLC2A3, HSPA5, KIF6, CUL4A, CANX, SET, RPL34, ISYNA1, RPL27, USP14, HSD17B11, XRN2, RPL37A, EIF3E, CPT2, COPB2, FTSJ3, IQGAP1, RPL13, SF3B3, CAPN1, DDOST, PCBP1, PDIA3, XPO7, PPP2R5D, ETF1, BLMH, RPL18A, OLA1, HNRNPA0, RPS15A, PRKDC, CSTF3, BTK, RPL24, PSMD13, DNAAF5, EEF1A1, CAB39, SCCPDH, HIPK2, ANXA2, ABCC1, PCBP2, CCT6A, MMS19, EIF3CL, ARPC1B, PFN1, SLC1A5, PPP5C, ACTA1, PSMA6, VIM, FARSB, ALDOA, PRDX1, PSMC6, TUFM, CARM1, CUL2, AXL, STK38, TNPO1, RPS6KA3, NCAPG, EIF3H, GOT1, SMS, MAP2K2, TECR, STIP1, ME2, ATP6V1A, FUBP1, RPLP2, VTN, SYNCRIP, MRPS27, ABCF1, FES, PSMD2, RIOK2, CDK9, STK11, RCC2, ANXA6, GSTP1, HDAC1, AIFM1, RAD23B, RANGAP1, PYCR1, RPL6, NACA
Column: NIHMS1857200-supplement-Data_file_S6_XO44_kinase_profiling.xlsx-100_nM_compound_treatment-Unnamed_1
Caption: (62), pretreatment with DasatiLink-1 resulted in observable intracellular occupancy of only ABL1 (Fig. 3F, **data file S6**)

Genes (1230): PSMB4, CCT3, PRKCQ, AP1B1, EML4, DNAJC2, ACAA1, LRPPRC, ABHD6, RBBP4, LCP1, TMEM33, RPN1, MAP3K7, TBC1D4, YBX1, IRAK1, MAIP1, SF3B2, LIG1, CAPZA1, CAPN7, PRPS2, SET, XRN2, VAPA, SMC3, CALR, STT3A, MSH2, GLS, NSUN2, TGFBR1, DECR1, NUP85, AURKB, ACO2, RPL13, UGGT1, GAK, AKT2, DHX9, MYL9, VARS1, EIF3CL, ATP5IF1, PSIP1, EWSR1, STMN1, SFPQ, CAP1, CMSS1, NCAPD2, NME2, TOP2A, VPS29, BROX, EIF5B, RPS25, PRMT1, PA2G4, CDK4, RPS26, CTH, PABPC1, RPL8, CTSA, CAND1, PDIA6, MCM5, PSMB7, LDB1, EFTUD2, ADA, MRPL12, MINK1, SRM, CDK5RAP1, COPE, RBM34, PSMD12, CDK11B, IDE, MYO6, RPS17, SRPK1, RCC2, DAP3, DDX17, OTUB2, HNRNPH2, OSBP, HMCN1, RPLP1, HNRNPAB, ANXA7, HADHA, PLIN3, ARPC4, RAC3, RACK1, RUVBL1, SART3, ATIC, NUDC, HDGF, NAMPT, YWHAH, KDELR2, PFKM, SKP2, MERTK, KTN1, DDX6, HSPH1, ADSL, VPS33A, FLII, RPL23, PSME4, ETFA, LMF2, GAPDH, OLA1, TXN, G3BP2, EHD1, BID, RRP1B, SLC43A3, EIF3H, GTF2I, MRPS9, RPL21, AP3B1, RPL32, ARID3A, DHX15, SEC13, RPS12, PRPF6, EIF3B, CSNK2B, PCMT1, MPST, DHX16, PRRC1, DAZAP1, PSMC5, TLN1, MIF, IQGAP1, PPP2CA, ENO1, SERPINB1, PTK2B, CCT4, PDE12, RCC1, CPSF6, MAP4, HSD17B12, HMBS, APRT, NGLY1, HNRNPUL1, RAB5C, RPS27A, ILF3, POLR3A, ATP5F1B, YWHAQ, WDR1, AP2M1, ISOC1, STK35, SERPINB6, ARHGDIA, AP3D1, HNRNPA0, PARK7, SLC2A1, VCL, PRKAA1, SNED1, HSPA4L, ACTA1, NAA15, SRSF3, CAB39, GSTP1, LATS1, PRMT5, HADH, ARPC1B, ESD, AKR1A1, NIFK, NUP155, G6PD, PAICS, NARS1, TM9SF2, SURF4, SRRT, SF3B3, AXL, FER, PSMD3, BTF3, NEK9, ACTR2, RAN, RAF1, FLNB, RPL17, STIP1, BANF1, EIF2AK1, FASTKD4, SLC1A5, AGPS, SEC61A1, HCFC1, RPL36AL, COPG1, PSMB2, ZGRF1, ACAT2, VPS26A, PSMA4, CYFIP1, IPO7, CDK5, RPS4X, LRRC56, CNN2, AK2, EIF4A1, HSPE1, SCCPDH, RAD50, FASTKD2, DIS3, CCT2, FUS, COPG2, DYNC1LI1, PRKACA, TBCE, LYPLA1, LACTB2, DDX18, CLASP1, UBAP2L, RPL36, PPME1, STK3, TLK2, GMPS, FKBP5, TNPO3, MDH2, DDOST, PRKDC, CMBL, SRP72, SERBP1, LETM1, CACYBP, PSMD1, RPL29, CAPZB, COPA, CSNK1D, ATP6V1A, OTUB1, VIM, RPL14, RPL27A, CHD4, RPL7, ADK, MCCC2, DYRK1A, VPS51, NSMAF, H1-5, RPN2, USP15, KRT1, UBA6, CORO1C, ATP1A1, XPOT, EXOC2, IRAK4, FES, EIF3I, TARDBP, MSN, RPL19, PPAT, OSTC, EBNA1BP2, CAPN2, AARS1, THOC2, NDC1, CORO7, GCAT, KHSRP, CUL2, TLK1, DHX8, HBZ, NPLOC4, TMED10, PIK3C3, CFL1, TUBGCP3, COMT, RPS7, RPL36A, MRPS5, NOMO2, STK25, SEPTIN6, MTR, PRPF8, RPL5, DNAJC7, RPP30, IARS2, DNMT1, CSTB, CLTC, PRAME, DDX39B, SCAMP3, RPLP0, PSMD7, CAPRIN1, TRIM28, FLOT2, PSMA7, PGM3, GALM, RAP1B, NUP188, PHKA1, STK39, GOT1, ATXN10, TYRO3, HNRNPH1, EIF3K, HNRNPF, HAUS6, RPL18A, PPIB, DDX3X, ARF3, H4C1, CSNK2A1, GANAB, MYH9, DCAKD, PPP4R3B, EIF4G2, ANP32B, ATG7, UBE2V1, ELAC2, TNPO1, PTGR2, SF3B1, ATP6V1C1, TMSB4X, RPL27, UMPS, RPS6KA3, PTCD3, RPL4, CAMK2G, MAP1B, GLO1, MTA2, ZSWIM9, AHCY, COPS2, TTLL12, RPS2, CDC5L, PSMD6, RPS11, PGM2, TRAP1, DDX5, CLIC1, RPL37, IWS1, RER1, MAP3K2, UBE3C, DNM3, FKBP3, MRE11, IFITM2, H2BC18, PPP2R1A, LTA4H, MAP4K2, SSB, OGDH, YES1, CDK7, EEF1G, SYNCRIP, MRPS30, AIMP2, COPS4, BZW1, GLMN, DNM1L, ANAPC7, DYNLL1, NSDHL, PPP2R1B, PFKL, GART, STK26, NLN, BZW2, PI4KA, ACAT1, RPL12, SNRPD1, SEPTIN2, BLVRB, PIP4K2A, MCM3, MAP2K1, RPS14, ANK1, HBG1, MAP4K4, REEP6, STAT5B, TPT1, CES3, FDFT1, ROCK2, PITPNC1, GTPBP4, USP7, CKAP5, EPHX2, LRRC59, CCNB1, RBM26, RRS1, TEC, RPL34, NOM1, IPO9, PSAP, USP8, NAPSA, ACTR10, BRSK2, PRMT3, SLC27A2, PHGDH, MTHFD1, NUP107, CDK9, ECHS1, ERAL1, DNAAF5, FYN, MARK2, PRDX6, NEK3, EPRS1, GET4, SLC7A1, LUC7L3, OAT, RPS5, PPP1R7, LDHA, RANBP1, MAPK3, CAMKK2, HNRNPA3, TRMT1, SNRPE, TBCA, LMAN2, HMGB2, COPS5, PTPN22, HADHB, PSMC4, NPEPPS, PSMG1, ACTB, RPS8, C1QBP, RAD23B, PDCD6IP, NME1, RPL7A, CSE1L, SMC2, TUFM, SLC3A2, DNM2, TUBA1C, COPS6, ERP44, P4HA1, PPIA, PFAS, MATR3, LARS2, GSTO1, UNC13D, NOL9, PCBP2, RTN3, MBTPS1, GSR, SMARCE1, HEXA, BCS1L, FSCN1, ACLY, EIF4A2, QRICH1, DDX21, PSMD14, NUCKS1, FDPS, TNIK, NCBP1, CUL4A, EIF3J, RANBP2, AIFM1, ETF1, RPS20, KPNA4, YWHAE, AHNAK, THOP1, H1-4, EZR, RPL9, RPL10A, H3-3A, DARS2, TCP1, MAP2K4, RPL24, RPS29, AKR1C1, PSME3, RPS28, SCFD1, ESYT2, CSK, TAGLN2, EIF5A, ARMC6, PDXK, ZMPSTE24, YWHAB, ACTR1A, PLOD1, HSP90AA1, KYAT3, RPS10, RPS15, RSL1D1, DARS1, ATP5MC1, MMS19, MAP2K3, MTREX, NAP1L1, CYP51A1, MYH10, DSTYK, PTPA, SLC25A3, PSMD5, NAA25, TOR1A, ASNS, CYCS, AP1G1, MYBBP1A, RPS16, PPP4R3A, NAE1, IPO4, HSD17B11, ABCF2, RPS6, RPS13, GNPTAB, ACTN4, IDH2, DDX39A, ANP32E, HNRNPC, ULK3, BCAT1, DIAPH1, VCP, ELMO2, PCK2, PRKAB1, CARM1, ALDOC, EIF3A, LARS1, PDLIM1, NOP58, MCM6, AHSA1, CDK6, KHDRBS1, DCTN1, TRIM25, C1orf167, TEX10, GRPEL1, SYPL1, RPL13A, CCT8, CLUH, HIBCH, SPR, GTF3C5, ILF2, DPP3, SGK3, KPNA6, OSBPL3, CDK16, UBA3, ST13, SEC31A, DHX30, PCNA, IDH1, CPSF1, MAPK12, ORC4, UBE2K, FUBP1, HNRNPU, SSRP1, TFB2M, STAT5A, UCHL5, ACOX1, SNRPD3, NOP16, RPL28, EEF1B2, STK24, FNTA, SAE1, LSS, GEMIN5, GSS, ARF4, PRDX4, RAB1A, PGK1, MAT2A, CSNK1A1L, IGF2BP1, MARK3, SMC1A, OXSR1, SNRNP200, CLIC4, TMX1, CAMK1, PRDX5, AP2A1, ZW10, EXOSC7, PPP6R3, HSP90B1, PGD, DDX46, STK11, MTOR, MARS1, NDUFS2, ZGPAT, RPS3, COQ8B, FASTKD5, EIF2S1, EARS2, SLC2A3, GLRX3, SUPV3L1, NASP, PUM3, RIPK2, PPP5C, MRPS24, EIF3M, PCYT2, DLAT, EIF4G1, RPS6KA5, MAST2, BTK, ACTR3, PPM1G, SPG21, FANCI, ECPAS, LNPEP, ANP32A, XRCC5, DRG2, HSPA9, UBE2N, TTC27, ALG5, TUBB4B, RPSA, UBE4B, RPL31, U2AF2, MAPK9, PTBP1, CPSF7, SRP54, PTMA, CRKL, NMT1, PLD3, PSMB1, FARSA, CDK11A, EIF4A3, GNAI3, ACO1, TUBA1A, SMS, AGAP3, SEC24C, RRM1, HNRNPK, RDX, GSPT1, OSBPL6, CDC37, GRWD1, RAB1B, RBMX, PDIA4, ACSL3, YARS1, ADH5, HSPA8, PYCARD, TFRC, EIF2D, RPL37A, FKBP4, COASY, UBE2L3, TIMM44, RPS15A, SLK, PDIA3, SRP68, NOC4L, PAK2, PSMC6, ERP29, HNRNPR, SLC25A6, MAP4K1, GPI, MCM2, STK36, VWA3B, PSME1, ADSS2, EIF3D, MOGS, ZC3H4, LDHB, ARHGEF1, MTDH, CCT5, SUCLA2, PSMD13, XPO4, CUL3, TPP2, FTSJ3, PKM, PEBP1, MAP2K2, RPS6KA1, STK38L, CCT6A, CANX, FARSB, XRCC6, PSMB3, NT5DC2, SMARCA4, HNRNPDL, LYAR, CHEK2, FLNC, EIF4B, HNRNPD, KARS1, ISYNA1, TSR1, RPL35, CEP128, ABCF1, TRMT11, MAP4K3, HK2, MYH14, BSG, SMCHD1, HNRNPA1L2, NACA, WARS1, VAMP7, MRPS15, CTPS1, HDAC2, MAPK14, XPO5, CUL1, RAB10, NEK2, RPS3A, MAPRE1, PSMA6, ATP2A2, MAPK1, HACD3, PFN1, NCAPG, CNOT1, DNAJC9, DHCR7, GARS1, IPO8, RUVBL2, PFKP, CDK12, CMPK1, EIF2S2, ABCC1, TSN, TBK1, DTHD1, HNRNPUL2, EIF1, UPF1, FNBP1L, NONO, POLD1, EIF2B2, CCNK, PLRG1, RPL11, FAU, DLD, ATP5F1A, UBAP2, MRPL46, GCDH, LIMK2, MAPK8, IQCH, RBM39, PXMP2, ELP1, HBG2, LYN, YWHAZ, RAB2A, EIF5, MCTS1, NTRK1, GLUD1, PES1, PNP, VAC14, SMC4, PTK2, MAST3, USO1, PSMC3, DDX42, PLBD2, PSME2, RPL23A, QNG1, UBLCP1, SERPINH1, SARS1, CLK3, STXBP2, API5, FAF1, RANGAP1, PPP2R5D, SHMT2, MASTL, TRMT10C, SCP2, SRSF11, PDS5A, SLC38A2, AKT1, PRORP, PSMB5, CDK1, NAP1L4, PRKAG1, ARPC3, FTO, CDK13, ASH2L, ALDH18A1, RPL26, RTN4, EIF2B1, HSPA4, MAST4, RPS23, STK4, ANXA5, MAP3K4, LAP3, RRM2, TKT, PSMD2, TXNDC5, ACTN1, IQGAP2, SRSF8, KPNA3, FANCD2, UNC45A, FABP5, PREP, TUBB4A, CKB, CSTF3, DDB1, TIMM50, RPL3, RPL6, ABCE1, SORD, WEE1, GCN1, GTPBP1, PABPC4, CCDC57, YWHAG, SF3A1, CAD, TBC1D15, PGAM1, WDR18, GSK3B, UCHL3, PARP1, RO60, RPRD1A, UBA1, GSTM3, ELP3, CPT2, RNPEP, EEF1D, PSMC1, TPM3, APEH, GFPT1, XPO1, PUF60, STK38, NEK1, GLOD4, QARS1, STRAP, TPI1, ABL1, COPB2, RARS1, PSMB6, PPID, SNX6, ME2, PSMD8, UBA2, NELFB, XPNPEP1, HSPA1B, CCT7, OPA1, ALDOA, RPS18, CAPN1, NUCLEOLIN, AASDHPPT, TSNAX, PTGES3, ARID1B, BLMH, COPB1, PRDX3, PFDN5, CDS2, HNRNPA2B1, GSTCD, PCBP1, EIF2AK2, RPL30, EPB41L2, PRDX1, VPS35, BCAP31, MSH6, RPLP2, TCERG1, PAK1, CYBA, NAT10, DYNC1H1, GNPDA1, AP1M1, SRP14, ABCB7, SEPTIN7, MLH1, HERPUD1, RAP1GDS1, BRIX1, ANXA2, SEPTIN9, IMPDH2, FASN, PICALM, EIF2S3, PSMA3, ATL2, EIF2AK4, EIF3E, RPL35A, DDX27, ORC3, NOP56, PPA1, HSP90AB1, CALM3, DDX1, RIMOC1, GDI2, ARCN1, ARL8B, EEF2, RPL10, XPO7, IARS1, ARFGEF1, H2AC20, BCR, NLRP2, OSBP2, PYGL, NUP62, SOD2, LARP1, PSMD11, HNRNPM, KPNA2, NRDC, RAB7A, CCAR2, HEATR1, RIPK1, GNG7, DHX29, MAP2K5, APEX1, PSAT1, GNL3, U2SURP, ARL6IP5, DYNLL2, SND1, RFC5, IPO5, DRG1, RPS27, U2AF1, QPRT, HNRNPL, USP14, CYRIB, LONP1, SNRPB, MAGEC1, CDK2, PNPLA6, CDC42, SRC, SF3A2, SUB1, RPL15, SLC16A1, IPO11, GOT2, RABGGTB, CPOX, ARL1, HSDL2, GEMIN4, LIMK1, RBM25, CSNK2A2, SPTBN1, MAP4K5, KDM3B, PSMA5, WDR12, CDC45, NANS, TTK, PPP1CA, HSD17B10, ACADM, UGCG, TARS1, SEC23A, PPOX, CNST, EEF1A1, PSMA1, SLC7A5, PSMA2, ESYT1, GSK3A, YARS2, USP5, EIF3L, KPNB1, RPS24, HAT1, PAIP1, PRDX2, ATP6V0D1, RPL22, TUBB, EPB41, TIPRL, PPIP5K2, TALDO1, STAG2, HSPA5, AURKA, MCM4, SYMPK, NUP133, NPM1, EEF1E1, UBR4, AP2B1, MDH1, HYOU1, CARS1, TMEM167A, SMPD4, COG1, DKC1, SDR39U1, HSPD1, TECR, RPS9, MCM7, USP48, FAH, FEN1, FASTKD1, DNAJA1, STAT3, ANXA6, TTI1, SEC23IP, ARPC2, PSMC2, LUC7L2, RPS19, SRSF6, RRP12, MBD3, ATP6V1H, DCPS, HMGB1, HIPK1, RPL18, P4HB
Column: NIHMS1857200-supplement-Data_file_S6_XO44_kinase_profiling.xlsx-1_μM_compound_treatment-Unnamed_1
Caption: (62), pretreatment with DasatiLink-1 resulted in observable intracellular occupancy of only ABL1 (Fig. 3F, **data file S6**)

Paper: PMC9924227
